Paper: PMC13574141
Source: Rummagene, which extracts columns of genes from supplementary tables. Genes are given as human symbols even where the study used another organism, and not in the table's order.

Column: jci-136-202932-s155.xlsx-Table_S1-Supplemental_Table_1_Differentially_expressed_genes_DEGs_in_relapsed_vs_CR_patients_from_scRNA-seq_re-analysis
Genes (538): ABCA2, ABHD17A, ACADVL, ACAP1, ACAT2, ACO2, ACSL5, ADPGK, ADRB2, AFF1, AGTPBP1, AHNAK, AIMP1, AKAP8, AKNA, AKR1A1, AMMECR1, AMZ2, ANGEL2, AP2A1, APBA2, APEX2, APLP2, APRT, AREG, ARF6, ARHGAP18, ARHGAP25, ARHGAP26, ARHGAP30, ARHGAP45, ARHGDIA, ARID5B, ARMCX6, ATAD1, ATF7IP2, ATOSA, ATP1A1, ATP1B3, ATPAF2, B3GALT6, BANF1, BCCIP, BDH2, BEX2, BIRC6, BPNT2, BRF2, BRIX1, BRWD1, BTBD10, BTG2, BTN2A1, C1orf52, C1orf56, C2orf69, CAMK2G, CCDC12, CCDC47, CCL3L1, CCL4, CCNB1IP1, CCNH, CCNL1, CCZ1, CD2, CD3D, CD3E, CD5, CD52, CD58, CD69, CD74, CD84, CD8A, CDADC1, CDC123, CDC42EP3, CDC5L, CDK2AP2, CDYL, CEBPB, CEMIP2, CEP350, CEP63, CFLAR, CHMP3, CHST2, CISD1, CLASRP, CLEC2B, CLEC2D, CLIC3, CLTC, CNDP2, CNOT4, COA5, COPB2, COX14, CPNE1, CREB3, CREM, CST7, CTC1, CTSB, CXCR3, CXCR4, CYBA, DCK, DDX3X, DDX3Y, DDX42, DDX46, DENND3, DHRS1, DIP2A, DLST, DNAJB9, DNAJC8, DOCK2, DR1, DUSP1, DUSP5, DYNLRB1, DYNLT1, EBNA1BP2, ECD, EED, EIF1AY, EIF3M, EIF4EBP1, EIF4H, EIPR1, ELF2, ENC1, ERAP2, ERI1, ERICH1, EVA1B, EXT2, FAM133B, FAM204A, FCER1G, FCGRT, FIP1L1, FNTA, FOS, FOSB, FOSL2, FOXO3, FRAT2, FTH1, GABARAPL1, GABPB2, GALNT10, GBP5, GFER, GIMAP4, GIMAP7, GLIPR2, GLMN, GLRX, GLYCTK, GMDS, GNG2, GNLY, GNPDA2, GOLGA2, GOSR2, GPCPD1, GPN3, GRK5, GTF2I, GTPBP3, GZMB, H1-4, H2AJ, H2AZ2, HAUS2, HCST, HIGD1A, HIGD2A, HLA-C, HLA-DPA1, HLA-DPB1, HLA-DRB1, HMGN2, HMGN3, HMOX2, HNRNPU, HOPX, HSPA5, HUS1, ICAM2, IDS, IER5, IFI44L, IFI6, IFITM2, IGFBP7, IKZF1, IKZF3, IL12RB1, IL32, ILKAP, INO80D, INSIG1, ITGA4, ITGAM, ITPRIP, IVNS1ABP, JADE2, JARID2, JOSD1, JUNB, JUND, KAT6A, KDM6A, KIF20B, KIR3DL2, KLRB1, KLRC2, KLRF1, KLRG1, KRIT1, LAT, LAT2, LGALS3BP, LGALS9, LILRB1, LIN7C, LNPK, LPCAT3, LPIN2, LRCH3, LRPAP1, LSM14B, LSM8, LST1, LXN, LYST, MACF1, MAFF, MALSU1, MAP2K3, MAP3K1, MAP7D1, MCMBP, MED25, MED8, METRNL, METTL5, MFSD1, MGST3, MIB1, MIGA1, MLLT3, MOB1B, MOGS, MPHOSPH9, MPND, MRPL52, MRPS16, MRPS6, MSH3, MSN, MSRB2, MT2A, MTHFD2, MTSS1, MYO1F, NAA10, NAIP, NAP1L1, NCAPD3, NCOA1, NCOA6, NDUFAF4, NDUFB5, NDUFS7, NFATC1, NFE2L2, NFIL3, NFKBIA, NIN, NKTR, NOL7, NPC1, NPC2, NPM1, NR1D2, NR4A2, NSF, NT5C, NUB1, NUBP2, NUCLEOLIN, NUDT19, NUFIP1, ODC1, OFD1, OSBPL9, PABPC1, PANX1, PATL2, PATZ1, PCBP1, PCBP2, PCMTD2, PCNX4, PCSK7, PDCD11, PDCD7, PDE4B, PDE4D, PES1, PET100, PGP, PIK3R1, PIM2, PIM3, PITPNB, PJA2, PMF1, PML, PNISR, PNKP, POLR2J, POLR2J3, POLR2M, POP5, PPM1K, PPP2R1A, PPP2R5C, PPP4C, PPWD1, PRKAG2, PRKX, PRMT2, PRMT9, PRNP, PRPF3, PSMA2, PSMA6, PSMB6, PSME1, PSMG4, PTAR1, PTCD3, PTOV1, PTPN6, PTPN7, PTPRA, PUM3, PURA, R3HDM2, RAB14, RAB5A, RAB9A, RABAC1, RAC2, RAD17, RAD23A, RAD54L2, RAMAC, RARA, RASA2, RASSF7, RBM14, RBM22, RBM38, REEP5, REL, RGCC, RGS1, RGS2, RGS9, RHEB, RHOG, RIF1, RIPOR2, RNF10, RNF11, RNF125, RNF19A, RORA, RPE, RPN1, RPS4Y1, RPUSD3, RSAD2, S100A10, S100A4, S100PBP, S1PR4, SAFB, SAMD3, SAMD9, SAMSN1, SDHA, SDR39U1, SELL, SENP6, SEPHS2, SEPTIN6, SERTAD1, SERTAD3, SETDB2, SH2D2A, SINHCAF, SIPA1, SIT1, SLC20A1, SLC25A32, SLC2A3, SLC36A4, SLC4A7, SLC52A2, SLC5A6, SLC66A3, SLC7A6OS, SMDT1, SMG1, SMURF2, SND1, SNRPD2, SNRPG, SOCS3, SPOCK2, SPOPL, SQOR, SRA1, SRGN, SRSF11, SRSF7, STAMBP, STIP1, STK17A, SUN1, SYNE1, SYNE2, SYNGR1, TAB3, TASOR2, TBCB, TCP1, TENT4B, TENT5C, TGFB1, THAP4, TIMM8B, TK2, TMED10, TMEM131, TMEM14B, TMEM18, TMEM258, TMPO, TNF, TNFAIP3, TNFRSF18, TNFSF12, TNK2, TOPORS, TRA2A, TRA2B, TRADD, TRAF3IP3, TRAPPC1, TRIM11, TRIM24, TRMU, TSN, TSPAN2, TSPAN31, TSPAN32, TSPYL2, TSTD1, TTC38, TUBA1B, TUBB, TXNDC12, TXNIP, TYROBP, TYW3, UBA6, UBE2V2, UBR5, UFD1, UQCR11, USF1, UTP11, UTP23, UTY, VAMP3, VIPR2, VPS16, VPS28, VRK1, WASHC3, WDR1, WDR43, WDR6, WDR75, WSB2, XAF1, XCL2, XPC, XRRA1, YBX3, YES1, YIPF1, YPEL5, YWHAB, YWHAE, ZBED4, ZBP1, ZBTB1, ZBTB25, ZCCHC2, ZCRB1, ZDHHC21, ZDHHC6, ZFAND2A, ZFP36, ZFP36L2, ZFY, ZMAT1, ZNF136, ZNF16, ZNF277, ZNF331, ZNF333, ZNF426, ZNF510, ZNF600, ZNF675, ZNF766

Column: jci-136-202932-s155.xlsx-Table_S8-Supplemental_Table_8_Primer_sequences_for_qPCR
Genes (9): ABCD4, ACAA2, ACADM, ACADVL, ACOX1, CPT1A, FASN, PPARA, UCP2

Column: jci-136-202932-s156.xlsx-Figure_6G-Gene
Genes (7): ABCD4, ACAA2, ACADM, ACADVL, ACOX1, FASN, UCP2
